Paper: PMC2788570
Gene lists read by software from the paper's tables and supplementary files (Rummagene). Names were converted to human gene symbols, whatever the organism studied; row order is not kept.

Column: 1472-6890-9-9.nxml--Gene_name
Caption: staining of titer arrays, 16 of 34 markers were excluded from further study (Table **2**)  Characterization of staining patterns of antisera and antibodies used to stain RCC TMAABCC2CALDCD55CD83CD9CD99FABP3FABP5HELLSHYP 1110014F24IFITM1IGKCMON1BS100ASERPINA1SLC16SUCLG2SNCATFAP2aTFPITRPS1VAV3VIM
Genes (18): ABCC2 CD55 CD83 CD9 CD99 FABP3 FABP5 HELLS IFITM1 MON1B S100A1 SERPINA1 SNCA SUCLG2 TFPI TRPS1 VAV3 VIM
